Paper: PMC12004603
Source: Rummagene, which extracts columns of genes from supplementary tables. Genes are given as human symbols even where the study used another organism, and not in the table's order.

Column: 13072_2025_Article_582.nxml-Table_2-Unnamed_7
Genes (5): BAZ1B, DEK, MYBBP1A, SF3B1, SMARCA5

Column: 13072_2025_Article_582.nxml-Table_4-Complex
Genes (13): ACTL6A, ACTR5, ACTR8, DNAH8, INO80, INO80B, INO80C, INO80E, MCRS1, NFRKB, RUVBL2, UCHL5, YY1

Column: 13072_2025_Article_582.nxml-Table_4-INO80
Genes (14): ACTL6A, BRD8, DMAP1, ING3, INO80, MEAF6, MORF4L1, MORF4L2, MRGBP, RUVBL1, RUVBL2, TRRAP, VPS72, YEATS4

Column: 13072_2025_Article_582.nxml-Table_4-Unnamed_2
Genes (7): ACTL6A, DMAP1, RUVBL1, RUVBL2, SRCAP, VPS72, YEATS4
